Source: Rummagene, which extracts columns of genes from supplementary tables. Genes are given as human symbols even where the study used another organism, and not in the table's order.

Genes (6): EZH2 CREBBP PLCG1 STAG2 KRAS RUNX1
Column: ott-13-10143.nxml--Gene
Caption: frequency (VAF) of KRAS, EZH2, RUNX1, STAG2 and PLCG1 mutations was decreased (Figure 1J, **Table 3**)  The Variant Allele Fraction of Mutations Throughout the Disease CourseKRASEZH2RUNX1STAG2PLCG1CREBBP

Paper: PMC7553600
